Source: Rummagene, which extracts columns of genes from supplementary tables. Genes are given as human symbols even where the study used another organism, and not in the table's order.

Genes (90): ABCC2, ADAM15, ANKH, ARL4D, ASIP, ATP13A2, ATXN7, BIN3, BMP4, C8orf58, CAPRIN2, CAPZB, CCAR2, CDC42BPA, CDKN2A, CDKN2B, CEP95, CLEC18A, CNTNAP1, COG4, COQ6, COQ8A, CREB1, CROCC, CUTC, CXCR2, DDX19A, DDX5, DMRTA1, DNMBP, EFEMP1, EFNA1, EIF2S2, ENTPD7, ESRRB, FKTN, GLYCTK, GNL3, GOSR2, GSTM1, GSTM2, GSTM4, HERC4, HLA-DQB1, IGFBP3, IGHMBP2, INSRR, ITIH1, JAG1, MRGPRD, MRGPRF, MRPL21, MTMR3, MVP, NECTIN2, NEK4, NFAT5, NIPSNAP2, NOB1, NOC3L, NQO1, NT5DC2, OCA2, PBRM1, PDPR, PICALM, PKD2L1, PLCE1, PPM1M, PRKCD, QKI, RHBDL3, RHOT1, SEMA3G, SEMA4D, SENP3, SH3YL1, SLC24A3, SPCS1, ST6GALNAC4, TBX6, TESMIN, THOC7, TPCN2, TRIB2, TRMT61B, UBE3B, UTP6, WDR82, WWP2
Column: fopht-04-1362350.nxml-Table_1-GENE

Paper: PMC11182099
